Gene lists read by software from the paper's tables and supplementary files (Rummagene). Names were converted to human gene symbols, whatever the organism studied; row order is not kept.

Genes (8): BBS1, BBS10, BBS12, BBS2, BBS4, BBS5, BBS7, TTC8
Column: v1.xml-Table_2-Gene

Paper: PMC3017466
